Source: Rummagene, which extracts columns of genes from supplementary tables. Genes are given as human symbols even where the study used another organism, and not in the table's order.

Genes (12): MAP3K4 DBH ZBTB42 CHRM2 CHRNA4 CHRNB1 NPY1R CHRNA5 SCG5 CLTCL1 KCNJ6 KCNB1
Column: v1.xml-Table_2-GENE

Genes (11): DBI KCNB1 MAP3K4 KCNJ6 DBH CHRNA5 ADCY8 GABRR1 VAPA GRIN2B AGPAT4
Column: v1.xml-Table_3-Gene

Genes (12): MAP3K4 KCNB1 IREB2 VAPA GRIN2B AGPAT4 ADCY8 DBI GABRR1 DBH CHRNA5 KCNJ6
Column: v1.xml-Table_4-Gene

Paper: PMC3085318
